Paper: PMC9186363
Gene lists read by software from the paper's tables and supplementary files (Rummagene). Names were converted to human gene symbols, whatever the organism studied; row order is not kept.

Column: TEMI_A_2077128_SM1449.doc-3-Gene_Symbol; TEMI_A_2077128_SM1449.doc-3-Ensembl_ID; TEMI_A_2077128_SM1449.doc-4-Unnamed_0
Caption: Supplemental Material  Click here for additional data file
Genes (6): CCL2, CCL20, CCL5, CXCL5, CXCL6, CXCL8
